Paper: PMC9860170
Source: Rummagene, which extracts columns of genes from supplementary tables. Genes are given as human symbols even where the study used another organism, and not in the table's order.

Column: mmc2.xlsx-4_-_PSCAN_up_with_age-Unnamed_1
Caption: Document S2. Data S1–S7
Genes (22): E2F1, E2F3, E2F4, E2F7, HAND1, HES1, HES2, HEY1, HMBOX1, IKZF1, IRF2, NFATC1, NFATC3, NFATC4, NRF1, PAX3, PLAG1, RFX2, RFX4, RFX5, ZBTB14, ZBTB6

Column: mmc2.xlsx-4_-_PSCAN_up_with_age-Unnamed_2
Caption: Document S2. Data S1–S7
Genes (29): DUXA, E2F6, HAND2, HIF1A, NEUROD1, NEUROD2, NEUROG2, NKX2-8, NRF1, PAX1, PAX9, PLAGL2, PPARG, PRDM4, REL, RELA, RXRB, SNAI1, SREBF2, TCF12, TCF21, TCF3, TFAP2A, TFAP2B, TFAP2C, TWIST1, ZBTB7C, ZEB1, ZNF143

Column: mmc2.xlsx-4_-_PSCAN_up_with_age-Unnamed_3
Caption: Document S2. Data S1–S7
Genes (37): GABPA, HES1, HES2, HES5, HES7, HEY1, HEY2, HNF4A, KLF17, MAX, MAZ, MYC, MZF1, NR1H2, NR2C2, NR2F1, NR4A2, PAX5, PLAG1, PPARA, PPARD, RARB, RARG, RXRA, RXRB, RXRG, SMAD5, STAT3, TCFL5, TEAD3, TFDP1, THRB, ZBTB7C, ZIC1, ZNF148, ZNF384, ZNF684

Column: mmc2.xlsx-4_-_PSCAN_up_with_age-Unnamed_4
Caption: Document S2. Data S1–S7
Genes (23): ATOH1, EGR4, IRF4, IRF5, IRF6, IRF8, IRF9, KLF17, MTF1, MZF1, NFKB2, PKNOX2, PLAG1, PPARG, RXRA, TGIF1, TGIF2, TGIF2LX, TGIF2LY, YY1, YY2, ZBTB14, ZNF682

Column: mmc2.xlsx-4_-_PSCAN_up_with_age-Unnamed_5
Caption: Document S2. Data S1–S7
Genes (47): ARNT, ASCL1, CTCFL, E2F7, E2F8, EBF1, ESRRA, ESRRB, GRHL2, HIF1A, KLF10, KLF13, MTF1, NFE2, NFKB1, NR2F2, NR4A2, NR5A1, OVOL2, PAX1, PAX5, PKNOX1, RARA, RARB, RARG, RXRA, RXRB, RXRG, SMAD2, SMAD3, SMAD4, SNAI1, SNAI3, SOHLH2, SOX10, SOX18, TCF12, TCF3, TCF4, TFAP2B, TFCP2, THRB, ZNF148, ZNF263, ZNF274, ZNF282, ZNF528

Column: mmc2.xlsx-4_-_PSCAN_up_with_age-Unnamed_6
Caption: Document S2. Data S1–S7
Genes (36): ATF4, BARHL1, CEBPG, E2F3, E2F7, E2F8, ESRRA, ESRRB, HOXA13, HOXB13, MEIS2, MEIS3, MYBL2, NFATC1, NFATC2, NFATC3, NR5A1, OVOL2, PKNOX1, POU4F2, REL, RELA, RORC, SIX2, SMAD3, SMAD5, SOX4, TP53, VDR, YY1, YY2, ZBTB32, ZFP42, ZNF136, ZNF16, ZSCAN29

Column: mmc2.xlsx-4_-_PSCAN_up_with_age-Unnamed_7
Caption: Document S2. Data S1–S7
Genes (29): FOXA3, FOXD1, FOXF2, FOXG1, FOXI1, FOXK1, FOXK2, FOXL1, FOXO4, FOXO6, FOXP1, FOXP2, FOXP3, GATA1, GLIS1, GSC, GSC2, MAF, NR1I2, OTX1, OTX2, PITX1, PITX3, YY1, ZBED1, ZBTB33, ZFP42, ZNF143, ZSCAN4

Column: mmc2.xlsx-4_-_PSCAN_up_with_age-Unnamed_8
Caption: Document S2. Data S1–S7
Genes (23): BACH2, BCL6B, GCM1, GCM2, IRF6, KLF17, MTF1, NFKB1, NFKB2, NKX2-2, OVOL1, PLAG1, RFX1, RFX4, RFX5, STAT1, STAT3, TP63, VDR, ZKSCAN5, ZNF148, ZNF449, ZNF740

Column: mmc2.xlsx-4_-_PSCAN_up_with_age-Unnamed_9
Caption: Document S2. Data S1–S7
Genes (47): ATF6, ATOH1, ATOH7, BARHL1, BARHL2, CDX1, CDX2, CREB3, CREB3L1, CREB3L4, ESRRA, FOXH1, GLI2, GLI3, HAND2, HIF1A, HOXA10, HOXA13, HOXB13, HOXC12, HOXC9, HOXD10, HOXD12, HOXD13, MAFA, MEF2A, MEF2B, MEF2D, MGA, MYB, MYBL2, NEUROG2, NKX6-3, NR2F2, NR5A1, PAX1, PAX9, PRDM4, RARA, RUNX3, TBX1, TFAP2A, TFAP4, TGIF2LX, XBP1, ZNF341, ZSCAN29

Column: mmc2.xlsx-6_-_Sox2ot_case_study-Unnamed_1
Caption: Document S2. Data S1–S7
Genes (26): CDX1, CDX2, CDX4, CLOCK, FOXE1, GATA1, HNF4A, HOXA10, HOXC10, HOXC12, HOXD10, HOXD9, IRF9, OTX2, OVOL2, PITX1, PITX2, PROX1, SOX10, SOX13, SOX18, SOX2, SOX9, SRF, ZNF384, ZNF684

Column: mmc2.xlsx-6_-_Sox2ot_case_study-Unnamed_5
Caption: Document S2. Data S1–S7
Genes (52): ALX3, ARGFX, BACH2, CUX1, CUX2, DLX6, DRGX, EMX1, EN1, ESX1, GSX1, GSX2, HNF1B, HOXA2, HOXD13, HOXD3, HSF1, HSF2, ISX, LBX1, LBX2, LHX5, LHX9, LMX1A, LMX1B, MEOX1, MEOX2, MIXL1, MNX1, MYB, NKX6-1, NKX6-2, NOTO, NR4A1, PAX3, PAX4, PAX7, POU4F2, POU4F3, PRRX1, PRRX2, RAX2, SHOX, SOX21, TLX2, UNCX, VAX1, VAX2, VSX1, VSX2, ZNF140, ZNF652

Column: mmc2.xlsx-7_-_Miat_case_study-Unnamed_1
Caption: Document S2. Data S1–S7
Genes (35): ATF2, ATF4, ATF7, CEBPA, CEBPD, CENPB, DBP, DLX6, E2F1, E2F2, GLIS2, HAND2, HINFP, JUN, KLF3, KLF6, MAFA, NFIA, NFIC, NFIX, NR3C1, RFX1, RFX2, RFX3, RFX4, RFX5, RFX7, TBX21, TBX6, TBXT, TEF, ZIC1, ZIC3, ZIC4, ZIC5

Column: mmc2.xlsx-7_-_Miat_case_study-Unnamed_5
Caption: Document S2. Data S1–S7
Genes (26): E2F1, GRHL1, HMBOX1, KLF17, KLF4, MEIS2, MGA, MZF1, NFIB, POU4F1, POU4F2, POU4F3, RFX1, RFX2, RFX3, RFX4, RFX5, RFX7, RUNX3, TBX1, TBX20, TFCP2, ZBTB33, ZIC3, ZIC4, ZKSCAN5
